Paper: PMC12860169
Gene lists read by software from the paper's tables and supplementary files (Rummagene). Names were converted to human gene symbols, whatever the organism studied; row order is not kept.

Column: 12885_2025_15498_MOESM1_ESM.xlsx-Sheet_1-liriodenine
Genes (93): ALOX15, CES2, PIK3C2A, CA9, CDK2, ACVRL1, ERBB2, ABL2, TGFB1, ABCG2, PIK3CD, NQO2, GSK3A, CA7, PIK3C2B, CXCR2, PIK3CA, FBP1, CA5A, MAP3K20, TRPV1, PARP1, MAPK8, JAK3, TGFBR2, PIM1, METAP1, TGFBR1, PRKDC, FLT1, BACE1, MERTK, EGFR, SRC, CSNK2A1, CYP19A1, PIM3, MAPK10, COMT, LRRK2, HTR2A, HDAC1, NAMPT, MMP13, CA12, PRKCZ, QPCT, GRK2, ADORA2A, NOS2, CA13, CDC7, ADRA1A, STS, GRM4, ATR, IDH1, DYRK2, MTOR, CA5B, FAP, CYP17A1, MAPK9, PRKCI, TYK2, MAPKAPK2, PRKD1, TAAR1, PDPK1, SLC29A1, NISCH, SLC6A4, AGPAT2, SYK, HTR2C, KAT2B, SLC9A1, PIK3CB, TGM2, MET, TLR9, CA14, KCNJ11, JUN, JAK1, BRD4, CES1, CDK1, STAT3, SLC6A2, GSK3B, PIM2, PIK3CG

Column: 12885_2025_15498_MOESM1_ESM.xlsx-Sheet_1-union
Genes (65): PARP1, CYP17A1, PIK3C2A, MTOR, MET, JAK1, PRKDC, FBP1, TRPV1, CA12, BRD4, CSNK2A1, PIK3CD, CA9, DYRK2, KAT2B, IDH1, CES1, MAPK10, PIK3CB, ABCG2, TGFBR2, STAT3, PDPK1, GRM4, PRKCI, NAMPT, GSK3B, FLT1, JAK3, CXCR2, TLR9, ACVRL1, PIK3CA, SYK, MAPK8, ABL2, MMP13, SLC29A1, TYK2, TGFBR1, HDAC1, TGM2, CDK1, MAPK9, CDK2, PIK3C2B, PRKD1, JUN, MERTK, NOS2, TGFB1, ALOX15, ATR, EGFR, PIK3CG, CA14, ADORA2A, COMT, PIM1, ERBB2, SRC, CYP19A1, FAP, PRKCZ

Column: 12885_2025_15498_MOESM2_ESM.xlsx-Sheet1-LASSO_features
Genes (24): ACVRL1, PIK3C2B, SRC, MERTK, ERBB2, PIK3CG, NAMPT, CYP19A1, ALOX15, IDH1, TGFB1, PIK3CD, SLC29A1, TGFBR1, TRPV1, MET, TGM2, JUN, CSNK2A1, CDK1, NOS2, EGFR, CYP17A1, COMT

Column: 12885_2025_15498_MOESM2_ESM.xlsx-Sheet1-SVM_RVF_features
Genes (20): CA9, SRC, NOS2, JAK1, CDK1, CSNK2A1, PIK3CG, ALOX15, MERTK, ERBB2, TGFB1, FLT1, SLC29A1, ACVRL1, JUN, CYP17A1, TGM2, COMT, PIK3C2B, TRPV1

Column: 12885_2025_15498_MOESM2_ESM.xlsx-Sheet1-common_features
Genes (17): JUN, TGFB1, PIK3C2B, MERTK, CDK1, SLC29A1, SRC, CSNK2A1, TGM2, ERBB2, TRPV1, ACVRL1, CYP17A1, COMT, NOS2, ALOX15, PIK3CG

Column: 12885_2025_15498_MOESM2_ESM.xlsx-Sheet1-CytoNCA
Genes (10): TGFB1, SRC, PIK3CA, ERBB2, EGFR, MTOR, STAT3, JUN, PIK3CB, GSK3B
